Paper: PMC13756480
Gene lists read by software from the paper's tables and supplementary files (Rummagene). Names were converted to human gene symbols, whatever the organism studied; row order is not kept.

Column: bmjph-4-4-s001.pdf-19-Unnamed_0
Genes (7): PRB3 F8 BAG6 F7 RLN2 F9 C6orf47
